Paper: PMC3691825
Source: Rummagene, which extracts columns of genes from supplementary tables. Genes are given as human symbols even where the study used another organism, and not in the table's order.

Column: 1742-4682-10-37-S2.xlsx-Table_S4-Unnamed_1
Caption: We used a prostate cancer dataset available in GEO database as GSE6099 [5,**2**]  Additional file 2: Table S1Simulation results across methods. Table S2. Number of false assigned genes (NF) for each parameter combination. Table S3. Stage-State profile frequency and significance estimation. Table S4. Significant genes selected by BSM. Table S5. Functional annotation for genes selected by BSM. Table S6. Functional annotation for genes selected by SAM. Table S7. Association of BSM selected genes according to Barcode tool. Table S8. Comparison of genes selected by other methods in the MSKCC prostate dataset. Table S9. Comparison of genes selected by other methods in the Tomlins dataset without rescaling (no uniformization). Table S10. List of 75 genes used to generate survival curves  Click here for file
Genes (151): ACAA2 ADD3 ADGRL2 ADRA1A AFDN AKAP11 AMER2 ANKRD28 ANXA1 ARHGEF26 ARL4D ARPC3 ASAH1 ATMIN ATP6V1C2 B4GALNT1 BANF1 BBS4 BCCIP BDH2 BIRC5 BLTP1 BSPRY CACHD1 CALD1 CAMSAP1 CANX CDC42SE1 CDC42SE2 CDH6 CDK19 CEBPG CELF1 CHD9 CHLSN CIITA CILK1 CNNM2 CNPY4 CNTN3 COL23A1 COQ10B CPXM1 CREG2 CRIP2 CXADR CYP4Z1 DDIT4 DNAAF2 DNAJB1 DTX3L E2F5 EBF3 EDIL3 ENPP4 ENTPD4 EPRS1 FABP5 FAIM2 FXR1 GABRE GRAMD1B GSTA4 GTF2H2 HNRNPAB HNRNPDL HSPA1L IDS IGBP1 IL6ST INPP4A IQGAP1 ITGAV KCNH2 KREMEN1 KRT28 LCLAT1 LEF1 LMAN1 LPAR6 LPCAT2 LRP11 LRRN1 LSM14A LURAP1L MAP3K3 MARVELD2 MBNL2 MIA3 MRPL42 MYC MYCL NACA NEK1 NFIA NOL6 NT5C3B NUP214 ODF2 PAQR8 PARP6 PCM1 PCMTD1 PDE6A PDLIM5 PIAS1 PIK3AP1 PIK3R1 PIM1 POLR1F PRKACB PSMC2 PSMC6 PTPN13 PYROXD1 RAB4B RAD23B RANBP2 RND3 RNF144A RPL22L1 RPS15A SARM1 SERINC3 SLC22A23 SLC35A1 SPG21 SRPRB SRSF8 TANC2 TEAD3 TERF1 TIA1 TIPARP TNFRSF10B TNFSF10 TRIM13 TRIM38 TSPAN13 TTC33 TTPAL UBA7 UBE2W UGDH VKORC1L1 VPS39 WWTR1 ZMYM4 ZNF462 ZNF627 ZNF75D

Column: 1742-4682-10-37-S2.xlsx-Table_S10-75_gene_signature
Genes (75): ACAA2 ADD3 ADRA1A AHCY ANXA1 ARL4D ASAH1 ATMIN B4GALNT1 BIRC5 CALD1 CANX CDH6 CEBPG CELF1 CIITA CILK1 COL6A1 CPXM1 CRIP2 CXADR DDIT4 DNAJB1 E2F5 EDIL3 EPRS1 FAIM2 FXR1 GABRE GSTA4 GTF2H2 HLA-DOB HNRNPAB HNRNPDL HSPA1L IDS IGBP1 IL6ST INPP4A IQGAP1 ITGAV KCNH2 LEF1 LMAN1 MTSS1 MYC MYCL NACA NUP214 PCM1 PDE6A PDLIM5 PIAS1 PIK3R1 PIM1 PRKACB PSMC2 PSMC6 PTPN13 RAD23B RANBP2 RBBP7 RND3 RNF144A SERINC3 SLC35A1 TERF1 TIA1 TNFSF10 TRIM38 TSPAN13 UBA7 UGDH WWTR1 ZFR

Column: 1742-4682-10-37-S2.xlsx-Table_S10-Symbol
Genes (69): ACAA2 ADD3 ADRA1A ANXA1 ARL4D ASAH1 ATMIN B4GALNT1 BIRC5 CALD1 CANX CDH6 CEBPG CELF1 CIITA CILK1 CPXM1 CRIP2 CXADR DDIT4 DNAJB1 E2F5 EDIL3 EPRS1 FAIM2 FXR1 GABRE GSTA4 GTF2H2 HNRNPAB HNRNPDL HSPA1L IDS IGBP1 IL6ST INPP4A IQGAP1 ITGAV KCNH2 LEF1 LMAN1 MYC MYCL NACA NUP214 PCM1 PDE6A PDLIM5 PIAS1 PIK3R1 PIM1 PRKACB PSMC2 PSMC6 PTPN13 RAD23B RANBP2 RND3 RNF144A SERINC3 SLC35A1 TERF1 TIA1 TNFSF10 TRIM38 TSPAN13 UBA7 UGDH WWTR1
